Paper: PMC5550741
Source: Rummagene, which extracts columns of genes from supplementary tables. Genes are given as human symbols even where the study used another organism, and not in the table's order.

Column: v1.xml-Table_2-Gene
Genes (20): CYP3A5 MME KLK6 CLIC5 ST6GALNAC3 FGF1 NTNG1 PLCXD3 PODXL TNNT2 ZDHHC14 NPHS2 NOX4 KLK7 REN NPHS1 PLA2R1 HPGD PLCE1 PTPRO
